Source: Rummagene, which extracts columns of genes from supplementary tables. Genes are given as human symbols even where the study used another organism, and not in the table's order.

Genes (13): CYP1A2, CYP2A6, CYP2B6, CYP2C18, CYP2C19, CYP2C8, CYP2C9, CYP2D6, CYP2E1, CYP2J2, CYP3A4, CYP3A5, CYP3A7
Column: PSP4-14-1598-s001.docx-3-CYP

Paper: PMC12521061
